Paper: PMC4426843 (part 5 of 10)
Gene lists read by software from the paper's tables and supplementary files (Rummagene). Names were converted to human gene symbols, whatever the organism studied; row order is not kept.

Column: supp_btv023_supplementary_table_3.xls-Intersection_Targets-Davidson
Caption: Supplementary Data
Genes (1759): HCFC1, CD4, MC2R, SMG1, PXN, FOXN2, KLHL9, ACER2, NME4, SLC6A20, SLAIN2, BRWD1, AKAP11, SMARCE1, TUBA8, RAB33B, SORCS3, NET1, AIDA, KIF1B, SLC23A2, ACACA, SGCB, KCNJ12, TANC2, MEF2A, SLFN5, SEMA6B, MAP1A, ELOVL4, PRTFDC1, PHF21A, HACD2, NCOA4, NMNAT3, TMPO, PLEK, IGF2R, SLC16A14, SYT7, HECTD2, PRKAR2A, CARMIL1, SLC6A1, SMCHD1, PTGDR, KIF3C, EPB41L1, CASQ2, KCNE1, FRMD4A, DNAJA3, ACVR1C, KLF10, EPHA8, RAB14, FCHO2, FOXO3, BCL9, PTPN7, EDA, CLDN2, RLIM, CAMK1G, TRMT13, PCDH19, VIL1, AHCTF1, GFPT1, GRM3, ZDHHC2, DTD2, TRIM9, ZNF202, EAF1, CD46, MMP16, CTDSPL, PREPL, TPK1, RERE, RECQL5, SLC39A1, SLC9A2, RAP2C, RASAL2, CCDC88A, SMPD3, LCE1B, AFF4, CDK8, TMEM33, BNC2, ITGA10, IKBKB, CACUL1, FAAP100, DAG1, TRPM7, ZNF273, CSNK1E, SCAMP5, ST8SIA5, MED13L, ACTC1, SNAPIN, FOXF2, ZNF75D, NRAS, SLC7A6, RBBP9, TWSG1, ARL5B, SUPT7L, RFX7, OLFML2B, BRD9, MAML1, IKZF1, HPGD, PRLR, PLXNC1, ADAM12, SEMA3G, BCAP29, IPO8, PCNP, SSH1, LHX4, USF2, DUT, SMG7, ADCYAP1, MSL2, ATP2C1, TRPC6, CCN2, GNAI2, RASA1, RIPOR3, CLK3, MYORG, AMOTL1, MIF4GD, PMVK, UBE2G2, FLNC, ETV5, COPS7B, SNCB, AP2A1, GPM6A, ZNF280C, NID2, FEM1A, PIEZO2, CDC42BPA, SH3BP4, CNN1, PLEKHG1, ENPP1, RC3H1, MFN2, FRZB, PTPRB, TMEM9B, TBXT, RPS6KA2, SERINC3, TENT4B, SCN2A, CMTM7, KCTD12, SEMA6D, UBE2J2, SLC11A2, LMO3, AGPAT4, MOCS1, KCNK2, ARL3, MFAP3, RCOR3, GALNT13, PCMTD2, HMGB1, ADO, MECP2, NACC1, FNDC3A, USP45, BTRC, MMP24, AGAP1, GNAO1, GABRB3, CELSR2, SERPINA5, PEG10, ACOX1, ESM1, MANEA, NDUFA6, CADM2, AFF2, UBE2G1, DERL1, SH3BGRL2, TGFBR2, ZC3H12C, PASD1, SOCS6, NCS1, ADGRG1, RABEP1, SEMA6A, TNS3, BSN, ATP9A, MICAL3, CACNB2, SLC17A6, TMED2, BCHE, DLG3, WIPF2, STK38, XRN1, DNMT3A, TLL1, PDE5A, FKBP14, KCNA6, TRAF5, CLDN18, ABCD2, PPP2CB, H2AX, RNF111, ZKSCAN1, CORO1C, GPC5, SPRR2G, IGFBP3, RUNX2, KIT, PTBP3, KPNA1, GABRA4, IGF1R, CCP110, USP42, ARSJ, DDX17, EYA1, ADAM10, MTR, OTULIN, KCTD15, PHF6, MTX3, COMMD6, PMEPA1, KCNA3, SH3RF1, FOSL2, NTRK2, SNX13, SKP1, POLA1, PPP1R14C, CDC14B, MAP4K3, HIVEP2, GALNT1, CRH, ADCY9, MAGI1, CLCN3, ARID3B, HCN4, TOPBP1, LIN7A, ZBTB7B, SOCS4, UBASH3A, SLC35A3, RAP1GDS1, ZNRF3, YWHAZ, RNF19B, ITSN1, TBC1D12, BPNT2, CELF1, NAP1L4, GPAM, CADM1, BRCC3, VTA1, ABCD4, ANK1, KDM3B, PIP5K1A, SLC25A36, BICD1, DEK, NKTR, DDX11, SKAP1, CNDP2, JADE2, NXT2, SLC39A14, CDS1, ASIC1, ZSCAN2, CACNB4, NEBL, BCL3, UNC13C, PRKCD, ZNF3, TPM1, PAK1, KLF3, C6orf62, TMEM237, SYNJ1, PEAK1, CHMP7, MDGA2, PDE7A, CCNF, KRT71, ARL5A, FLRT2, PRSS23, IPCEF1, RNF41, TSEN15, PCSK2, APC, NUDT10, ABCC5, HS3ST2, ARIH2, FAT3, ZNF264, TRARG1, ASAP1, LRP1B, KCNT2, PDSS2, UGT8, CARHSP1, SIN3A, STRN, USH2A, STK24, ZFX, DDX21, GCN1, PTCHD1, CNOT6L, OTP, NCBP1, FZD4, ELL2, PHLDA1, DIRAS2, ZFY, EPS15, ACE2, FMNL3, SEZ6, VPS53, ZBTB39, DUSP5, HNRNPC, MPPED2, MID1, UBE2Q2, KCND1, BICC1, ARL13B, SPIRE1, PHETA1, ASPA, KCNQ4, PLXNA4, NPAS2, SIAH2, PRKX, HBS1L, RAPH1, SEC24C, RNF144A, TRAPPC10, CDC6, GAS7, HMG20A, THBS1, SGCZ, TIGD5, ZBTB34, AACS, PPP1R3B, NAMPT, SHOC2, EIF4H, MAGI3, CYSLTR2, PLCH1, DCLK1, KMT2A, ORC5, NUMB, NDUFA5, FRAS1, TGFBR1, ONECUT2, FZD6, HTR2C, DLST, ARPP19, NT5C2, TLE5, ZC4H2, SEMA4A, UBQLN2, CAMKK2, UFM1, HPCAL4, ZNF793, RET, EIF5A2, CLIC6, SMC5, POGK, GNAI1, RDH11, H6PD, PROX1, GALNT6, DHTKD1, CAP1, FIGN, PACS2, RASSF5, TRIM68, TOB1, PCGF5, SLC25A24, TXNDC17, PDIK1L, OGA, PELI2, AGO1, POGZ, USP12, FOXJ3, TMEM68, KRT20, DACH2, AKAP10, PDE7B, SPRED1, PFN2, ZNF697, HLA-DQB1, EYA4, NRN1, GABRA1, GDE1, HP1BP3, NEDD9, KIAA1217, SLC16A2, FGF7, SLCO3A1, SIGLEC1, ZNF532, ZNF276, MON2, PPP2R5D, PIK3C2G, SLC35F6, KDM1B, STAU2, FAM13A, SS18, SNX19, ABLIM3, TTLL7, TOR1A, RAB11FIP5, MAN1A2, SNF8, RNF220, SYT1, MAP3K21, NUMBL, IPO9, LRCH4, RP1, SEPHS1, BTBD7, RPP14, LITAF, TIAL1, SFMBT1, CACNB3, SLCO5A1, EMSY, DCUN1D4, RIMS4, EIF4E3, RPP25, NRXN3, NECTIN1, TBPL2, EIF2A, EDEM1, INA, IPO5, RTN3, ASXL1, DOLPP1, TRAK2, TBL1XR1, PDPN, LEPR, CHFR, SCRT2, SLC1A4, CDKN2B, ZFAT, TCF7L1, SSR3, GUCY1A2, GPR85, SYNGR1, DNM3, SUPT4H1, SGSM2, TPD52, COPS4, RPS6KA3, PCDH11Y, GPATCH2, CDS2, EBF3, UBE3C, IGF2, YOD1, MOXD1, SDK1, CENPB, PPP2R5C, PPARD, KMT5A, HECTD4, ZSCAN29, POM121, PITPNA, PGM2L1, ZBTB10, ADCY2, NXF1, GALNT3, INSIG1, NRXN1, PLD1, FOXP1, COL1A1, TAC1, UBE2E2, SLC6A6, MVB12B, GRIA4, NAB1, SLC9A6, EDNRA, EFNB2, TUB, VANGL1, SLC17A4, BDKRB2, MTF1, HEPH, MYBL1, LGR4, MAGI2, ROCK1, TRIM71, CAMLG, B3GAT1, AP4E1, SYT2, METTL8, CDK6, SV2A, LPGAT1, ACSL6, KCND2, MAPT, PTCD2, LIMD1, DIAPH3, KCNH8, WDR55, CREBZF, SLC35B2, ZDHHC18, SFRP2, RNF114, GNG2, SLK, SUPT20H, PPARA, PURB, CELF6, SLC40A1, LOX, DSG3, NSD2, IGF2BP1, ATRX, TAOK3, SIK1, ROBO1, PPP1R9A, HIPK1, DLD, NUP50, CHMP3, KLHL25, DNAJC27, SLTM, PJA2, CDH2, FUT9, ELMO1, TM4SF4, ANGPTL7, GHR, EXOC2, SC5D, KMT5B, GRIK2, MRGBP, MIDEAS, MXD1, ABCA13, TKFC, ALPK2, PPP4R3B, ALOX15B, CETN2, GRIA2, KCNA1, DIP2A, TNC, PLPPR4, SHROOM2, ZNF559, RIMS1, ZFHX3, DAGLA, ALG9, FBXO40, UNC80, IYD, CTNND2, CEP120, AP3M1, HDLBP, SEC22C, CRNKL1, GPR26, ASB7, LPIN2, TOP2B, SEPTIN6, JAZF1, NFATC1, SLC22A23, CLASP1, FYCO1, IMPACT, WASF2, WT1, ENAH, JAG1, PER3, AZIN1, RORA, BMX, GNAI3, DUSP26, PLPP3, MAP2K4, ZFYVE26, VPS45, ATG16L1, PARP14, GALNT15, TPM3, ERBB3, SULF2, SP2, ERMP1, ITGA9, BCL11B, PRICKLE2, KDM2A, VAT1, KPNA4, POFUT1, UBE2D4, GGT1, KCNT1, DIAPH2, PEA15, KRAS, SPAST, JDP2, DOCK9, WDR48, CABLES1, EPC1, SEC16B, NAA16, ARL8B, RAB6B, UBE2D2, WASL, LIFR, DIRAS1, CDKN1B, SLC38A1, PPP2R2A, ACSL1, SNAP29, SMAD3, SOST, STRN3, SLC9A8, TEC, ZNF385A, DCAF12, TUT7, PTPDC1, WNK1, DAZAP1, NFAT5, SIX4, TBX15, ERMN, RIMBP2, TIMP2, PRKAA2, ZBTB5, GDI1, MESD, YIPF6, ELOVL5, SPSB1, STAT2, RAPGEF1, CUL3, PRKAR2B, STRN4, SLC7A11, DNAJC10, KHNYN, SEC14L1, SLC35F1, DYNC1LI1, ADIPOR2, GRIN3A, PCDHB4, KRIT1, CAV2, DGCR8, ELK4, DPP4, KIF16B, ANKRD40, PALLD, GLS, FHOD3, CABYR, LMF1, SNAP91, RAP1GAP2, TSR1, ZNF654, FGD5, AMMECR1, RYK, P3H2, NEXMIF, MINDY2, ROCK2, VPS13B, EID3, MTMR6, KLHL21, HAPLN1, TCF4, FGF12, LARP4B, ZFYVE16, TMF1, ANTXR2, HOOK1, MYH9, GAD2, STXBP1, ELOVL2, PDZD2, TTLL12, ASB13, ZC3H6, USP35, CNTN2, TGIF2, ENTPD1, IL16, SEPTIN3, AGPAT3, NRP1, DIP2C, SHC1, SLC4A7, LPAR4, MME, VAC14, PARD6B, TTYH3, WIPF3, LRRK1, TMOD2, UNC13A, DSP, SPOCK3, NEK5, STX7, ST6GALNAC3, MAP4K4, NRCAM, PROC, HOXD10, COTL1, SOX5, CEP68, OXTR, WASHC4, SLC24A4, NAA15, SOX21, NLE1, PIK3R1, ZNF473, EIF3H, RER1, MARK1, CELF2, MACC1, HTRA3, HNRNPA1, RABGAP1L, SLITRK2, AMER1, PLEKHF2, CDH10, AMOT, GABRR1, SCAF8, THOC2, DAAM1, RND3, PNRC2, HYCC1, SRRM4, AK4, GPATCH8, ZNF346, NMT2, MAT2A, SYNJ2, PHC3, BSPRY, UBASH3B, MYEF2, RIF1, SGSM1, MCF2, HIC2, SP4, WDR4, CYP1B1, PPP3CA, SERPINB9, NDRG4, MKLN1, SNX22, PANX2, ZEB2, MYO5A, FBXL2, UNC5B, PAX2, TSTD2, AMPD3, KLHL42, MEX3B, PCDH8, KLHL5, PTPRM, ZNRF2, BTLA, CNTNAP2, FBN2, PIP4K2B, ANKRD1, PLXND1, IL1A, SLC19A2, CAPZA2, PPM1M, PTPN11, CALM1, DLG2, GGNBP2, MYO3B, BNIP3L, RFT1, HDX, EXTL3, NAPEPLD, RAP2B, SLC25A28, RICTOR, VOPP1, NUAK1, RNF19A, CC2D1B, XPR1, MKNK1, BICDL1, TOX3, GPR83, ATP8A1, USP31, ZBTB11, TET2, NAGS, PCBD2, HAS3, ZNF212, FYRD1, ZKSCAN5, RNF213, BAG2, KDELR3, GREM2, NLGN4Y, RARA, PPP2R2C, TRIM2, CREB5, MAPRE2, GRM1, CSGALNACT1, EZH1, KHDRBS1, EPHA7, FOXO1, JMY, FZD5, DERL2, TAS1R1, CCR7, ABL2, BMI1, YY1AP1, AGO4, MARCKS, HLF, NEDD4, MAN2A1, DICER1, BIRC6, PCYT2, IFI44L, ATXN1, ST7L, WDR47, ADARB1, RGMA, PDYN, NPY1R, RHBDL3, IRF8, MED17, CD36, CREB1, PKN2, PURA, ANO4, RAB37, KIF2A, DCUN1D1, GATAD2B, UCK1, PLXNA2, SH3GL1, TNFSF18, YWHAB, ADCY1, RIMS3, NAPB, FRMD4B, HIVEP1, CBX7, RCC1, LYVE1, HOXB3, MBNL2, CASP5, ARL4C, PGAP1, PTGFR, ENC1, KY, RBCK1, PRKAG1, ZFYVE1, NEUROD4, GNG4, ABLIM1, EXOC5, CCNO, ETS2, ZRANB1, HEXIM1, PI4K2A, HMGA2, SNX1, ATP1B3, CRHR1, PALM2AKAP2, GAB2, TRPS1, ABR, ZDHHC8, NUDT21, FHL5, PSD3, MSRB3, ATP6AP1, HCN3, SENP1, SLC6A14, CALCRL, ITPKB, PPARGC1A, QTMAN, GABRB2, KLF12, MLPH, MDGA1, SZT2, GLRX5, RPRD1B, SH3TC2, SLC12A2, HAL, MTCH2, STRADA, AADACL3, BRD8, SNCAIP, COL4A1, LRP8, UBE2V2, CACNA1E, KCNJ10, RFX3, KIDINS220, HOXA13, GPR107, ZNF451, ADAMTS3, RIGI, CDK19, CTDSP2, ZDHHC23, FRK, TNFRSF1A, DOCK4, CLOCK, MYO16, PPP3CB, NUDT5, ANO3, NBEA, EXOC7, PLCL2, SLC30A6, MDFIC, PTGR3, MLEC, PAX5, CPEB2, PDE3A, SNRPD3, IL24, SYNM, NLGN2, MTREX, VIRMA, PTPRA, PLCG1, RASGRP3, KLF9, CPNE3, FLRT3, TRHDE, RAB3B, ABI3BP, DEFB132, STC2, OSBPL5, F13A1, HMGXB4, NF2, IRAG1, ZNF37A, RNF139, PLCXD3, MYLK, HS3ST3B1, SLC1A2, MIER3, WASF3, ST3GAL1, TNPO1, ARSG, GFPT2, DPP9, NDFIP1, PIK3C2A, XPO5, SMG9, LCE1E, GAN, IVNS1ABP, MED1, SLC10A7, OTUB2, CLDN14, INHBB, CDC42SE2, PTPRR, NR1I2, SEMA5A, KANSL1, ZNF710, SATB2, DCBLD2, BRMS1L, OTUD7B, SOCS5, MAP3K9, KLF8, EGFR, HOXA7, RAB8B, STRIP1, BBS9, MITF, NT5E, ZNF236, RHOBTB1, GLCE, NFATC2IP, SYT10, PAG1, NKRF, GRM5, CA2, ACSS1, ATP8A2, WNT2B, SETD7, GPR153, KCNJ15, SLC25A35, PDE4A, VCL, IL22RA2, TMLHE, DCX, CIITA, ACTN1, SERP1, BCAT1, RFFL, ZBTB18, POLI, USP54, OPN4, RELN, MTF2, ARHGEF6, NEXN, DPYSL3, MPO, TLX1, UBR3, CHM, QTRT2, CTTNBP2, SIM1, TENT4A, ATP1A2, KCTD20, NTRK3, BAZ2A, STEAP3, KLHL13, ACSM2A, TEAD1, MAP3K2, SSR1, KCNMA1, CCDC6, TCF12, SLC22A3, RASSF2, AKT3, MTMR3, CASKIN1, KCNIP3, SERTAD2, SERPINI1, SH3PXD2A, MOSPD1, FEZ2, FKBP1A, SIK2, MAFG, GART, MPZL2, SYT4, SCNN1A, MYF5, HABP2, SNX18, CNOT6, PIK3R3, CYP2U1, CDX1, EIF2AK3, LDLRAP1, OTX1, RNF38, CDCA7L, TMEM119, NCALD, CCR6, RTP1, SLC16A10, CRTC3, GAK, EPS8, ARHGEF12, CHST8, HECTD3, BTG2, MRTFB, ROBO2, SH3D19, KCNJ2, RAB1A, SYPL1, PAWR, COL24A1, PLD5, HMOX1, CAST, EIF4EBP2, C1QTNF7, SOCS3, RAB8A, KPNB1, SNN, JPH2, GJA1, PRKCE, SLC16A7, RAB30, SORBS1, ZFP90, FAM13B, PDE4DIP, DRC4, CCDC91, TNFRSF19, TENM1, ALDH1A2, AGPS, MEPCE, ERO1A, SORCS1, PLEKHA7, DESI2, SV2B, DOCK5, PUM2, GABPA, HPS4, TNS1, CALHM1, RABL3, OPA3, PHF19, PAN3, SOX11, POPDC1, DYRK1A, LRRC55, PIK3CD, TACC1, POLD3, PDGFRA, WDR1, DMWD, ZNF583, MYT1L, MAP10, EBF2, RAB3IP, KLHL31, ZMIZ1, ZNF48, ABCG4, BAHD1, DDX6, TNKS, TRMT9B, CCN1, AFF1, GNB1, PEX5L, LYSMD3, ABRAXAS1, PRKAB2, RBM5, ALDH5A1, RREB1, SEC61A1, DNAJA4, SLFN11, HAUS6, EPAS1, C6orf120, JCAD, FRMPD4, RAP1GAP, AGGF1, LCP1, KREMEN1, RSPO4, TMEM123, DAND5, ABAT, KIAA0319, SF3A3, CALU, UBE2H, MTTP, TAL1, EBF1, CHST3, CEACAM1, USP9X, NR3C1, WIPI2, SMYD1, TBL2, ST8SIA2, ATG13, ARHGAP5, USP34, NEGR1, SRA1, POLR2C, PTCH1, PTPRK, DBN1, APLF, SLITRK6, RALGPS1, SHTN1, SLC8A1, RAPGEF2, MTMR1, AK1, INTS6, CD84, PCDH11X, UBE4A, GFI1, TRRAP, GIGYF1, LIN28B, GREM1, KALRN, BRCA1, VAV3, BRPF3, EDC3, GRIK3, SGPL1, SRP72, ADAMTS14, KCNAB3, MYPN, RPS6KB1, CREBBP, PTPN21, CHL1, GLTP, PTAR1, CHODL, RAB5B, MICOS10, EPB41L5, PPP1R12A, ADAMTS6, DRG2, ROR1, PARP15, KIF21B, APOL4, TRAF1, FOSL1, PHF20, CYBRD1, TDP1, JADE1, GADD45B, KCTD9, SEPTIN11, SHPRH, ST6GALNAC5, GPD1L, TRPC3, PTPRE, ARID4B, ISLR2, CLCN5, FBXW11, RFWD3, PAQR3, RPE, TIMM50, OXSR1, PLXNA1, ST8SIA1, RGS20, BAZ2B, RXFP2, FRMD6, GAPVD1, SNPH, NSMF, ZNF605, PPP2R5A, ARRDC3, HNMT, ADGRL1, FBXW7, GANAB, CD96, XIRP1, FAM111A, PTPRT, SNAI2, NFIA, ATP10B, SNX29, FOXN3, G2E3, PLAAT2, PPP1CC, SHANK2, MCC, HTR7, CDK12, LEF1, ADCY7, SHC4, SGCD, SLC22A5, CAMK4, ARHGAP18, SCN2B, THRB, ZHX3, KAT6B, PPA2, RPL37, PTP4A1, SH2D1B, REPS2, THTPA, TMX1, SACM1L, STARD4, GNA12, ATRN, FAM3C, SPTBN1, RACGAP1, SHROOM4, NFE2L1, PSD2, PPP1CB, VPS13A, ADGRG6, ADAMTS5, GDPD5, TMEM64, PEAR1, HS1BP3, MTUS1, PCDH17, YEATS4, ZNFX1, CYP7A1, HUNK, GALNT10, RCOR1, TFAM, TMEM129, FLT1, INSR, TLK2, TRIM67, PCLO, APPL2, GPD2, SLC6A17, ZNF25, GCC2, MLLT6, DTNA, APH1B, PRDM15, DACH1, LDLRAD4, LMNB1, CTSS, NSRP1, ELOVL6, GLDN, FGFR2, MGLL, GNAQ, PUS7L, STYX, VTCN1, ZRANB2, SOCS7, HYAL3, ADAM22, HRAS, ENTPD3, ASAP3, MED12L, SLC36A1, HSF5, ARL11, PRDM2, RRP1B, PBRM1, CAB39L, SP1, CBX1, TATDN2, RNF141, RAG1, MEGF9, CYB561, GAB3, ATP8B4, MEF2D, CHST15, ANKRD33, PI15, FBXO33, TRPC5, CGGBP1, AP2B1, RCAN2, STAM2, GRK3, ERBB4, RYBP, LIPG, SRSF4, DUSP18, NFIX, ARL15, NUP35, STK10, LASP1, SMC1A, FNDC3B, PGAP2, PPP4R1, SCN1A, FBXL5, SLC25A17, CAMKK1, GLI2, EIF3J, RANBP10, RAB6A, SKI, MAPK1, PLAG1, DOP1B, BMP5, SREK1, MBD2, RTN4, LCOR, SLC45A3, KLHL4, TULP3, MOCS2, NAV1, CYYR1, RGL1, SSPN, RCBTB1, EVI5, LGALS8, XYLT1, PGK2, POU2F2, DPH2, USP6, CRKL, TAX1BP1, SFXN5, PRKG1, FSD1L, ANKH, TCF20, SDC2, SRCIN1, ZNF471, TP53, CRYBA4, SNX4, HDAC4, SLC26A9, SERPINB8, EPG5, SCARB2, STX6, UNC5D, TLE4, JADE3, COL11A1, TMTC1, SLC5A3, NUP210, ADGRB3, CHD6, PIP5K1B, TMEM132B, ARHGEF39, OLIG2, HOMEZ, CMTM3, TMEM127, ELFN2, KCNMB4, NPPB, CNOT7, CTNNA2, MAPK8IP3, USP14, HOXA1, PDP1, ZFP91, SNX24, CACNA1G, UBXN2A, CDAN1, MGAT4A, SERBP1, LAMP2, GABRG1, SPRED2, MBD1, ATXN2, PUM1, NPR3, GNB4, POSTN, DNAJC19, MBNL1, GRIN2A, ZNF664, ERLEC1, KLF13, GZF1, CACNA1I, HSDL1, TFAP2E, PRPH2, PRDM1, CLCN4, GHITM, H2BC18, SCN9A, CILK1, PDE12, POU3F2, CCSER2, KAT8, MMS19, DRAM1, RMDN3, NLGN4X, RAPGEF4, LRRTM2, RNASEH1, PTGFRN, PAPPA2, RNF149, DYNC1I2, ITM2C, PRG4, CHDH, ERP44, SRGAP2, ATXN3, OR51E2

Column: supp_btv023_supplementary_table_3.xls-Intersection_Targets-Hunter
Caption: Supplementary Data
Genes (712): EPHA3, TXLNG, FNDC3B, SCML2, API5, CSGALNACT2, PLCG1, CRB1, TIMELESS, SEMA5A, SCD5, VANGL1, FGF7, STX3, FHL3, BMP3, CNTN5, CELF2, CD53, NEGR1, NUDT10, RAPGEFL1, ZNF740, ARHGEF6, GXYLT1, SORBS1, ADCY2, MAPK6, ROR1, SHQ1, MKI67, PDP2, RFFL, EPB41L1, NEUROD6, NF1, GRIA2, ZNF577, TET2, SLC4A7, TRMT9B, CDIP1, XIRP2, CLIC2, NMUR1, RPS6KL1, ANGPT1, LMBR1, TRAPPC8, CNEP1R1, ZMIZ1, WNT16, CADM2, IL13RA1, DISC1, TBC1D22B, MAGI2, PGAP1, DOCK3, SEMA3F, RPL32, SLC5A3, LEMD3, ZNF655, NUP50, TIAM1, ITGB2, PAPSS2, RIMS1, ID3, TDP2, UBQLN1, PLD1, DNMT3A, CADM1, PSD, FAT3, MRGPRF, FAN1, NRK, SNX6, ARHGAP5, HMGXB4, BMPR2, XYLT1, CNTNAP4, TIA1, VPS33A, RAP1A, VEZT, SKI, NR1D2, CHMP7, ANKRD33, TMEM132B, GRIN3A, ACTB, YAF2, GOLGA3, REPS2, BPTF, PALM2AKAP2, HSPA13, WNT9A, SNRPD1, KCNJ10, ZNF677, GSPT1, MAP9, ROBO2, FBN1, SNAPC3, MED19, C1QTNF7, TIMP3, MRTFB, ST6GAL1, ANKH, SLC41A1, SIX4, TMEM8B, CNOT11, MTX3, STK4, CSNK2A1, TBL1X, TLN2, TIGD5, GAB2, IGFBP2, CBR4, PFAS, YES1, GDA, FOXO1, GCNT2, PTGER3, ZNF576, NIPBL, ATXN1, FOXP1, TBX2, C6orf120, SLC26A7, ZBTB32, RIT1, SLC2A12, REV3L, RANBP10, CDK5RAP2, FMNL3, TANC2, PDZRN3, BCL11B, SRF, TMX2, USP24, REEP1, CRHR1, SLC7A6, RPS6KB1, ZWINT, GABRB3, NBEA, COPS7B, PIM1, FBXO11, PCGF5, DCX, GCLC, PDK4, AHRR, CREB5, ATP6V1A, KIF3C, RAB3IP, KDM3A, NR4A1, ZMYND8, VPS13B, AGPAT4, MMP24, DCAF5, PLAGL2, IRF5, ACSBG1, ST6GALNAC6, ARID1A, WDR1, ANK1, HAS3, SYT6, XPO5, RUNX2, HNRNPH2, CLIP2, ADH1B, CREB3L2, MRPL2, THEMIS, SLC10A7, SFRP4, DZIP3, NALCN, HLF, GPR173, SMARCD2, GALNT7, IPO11, ST3GAL5, TGS1, ATP13A3, HSPB7, TWF1, CD47, SLC9A6, TFRC, EDN3, ONECUT2, MTR, OXR1, HDAC4, MBNL3, CNGA3, ETS1, PCDH8, TMX1, TANC1, DTL, COL6A6, HK2, OLFM4, LTBP2, FBXL5, SPRED1, RAD51, ZNF414, PCGF3, STK35, ZKSCAN1, ADAMTS5, BOLL, DIS3, UBE2Z, CAPZA2, PRPF40A, UBE2G1, SLC16A2, REV1, CAST, ANTXR1, RGS4, SF3A1, LHX9, GLIPR1, MKRN1, NAA15, GM2A, NR3C1, SLC35F1, RAD51B, PPP1CB, VTCN1, ITGB8, IRS2, LATS1, SMURF1, HLA-DOA, CYP2U1, BACH2, GLCE, RBAK, ZNHIT6, RCOR1, CARD8, ZNF367, C1QTNF3, PAQR3, SNX1, SOCS2, BZW1, MTREX, MYLK2, SOX12, STX16, ZNF33A, IL20RA, CCND2, HMGA2, PPP1R15B, UBR3, CPEB4, SMAD3, CHRDL1, YOD1, CAMK2N1, TSC22D2, IKZF1, ZNF502, KLF13, FKBP5, ATP7A, IL11RA, NRF1, SUZ12, ZNF304, PRKD3, SEH1L, SREK1, BHLHE22, CTDP1, CYFIP2, PARP2, MON2, DSTN, ATCAY, TOB1, DNAJB1, PINK1, KLHL42, TENM2, EPG5, PUM2, ZNRF2, SORCS2, MRTFA, KCNS1, ATP6V0A2, ZNF569, FAR1, USP36, ABHD17B, ARHGEF3, TRRAP, ZCCHC8, CTDSPL, TNPO1, DCLK1, HS6ST2, KIT, KLHL9, MIER1, CD93, SLC6A20, ITGA1, IBTK, PCCA, MIA2, KIF2B, DEPDC5, PURA, EMP2, CSPG5, RTL10, SRSF3, ZBTB7A, RBM7, GAPVD1, MIDEAS, DIO2, KLF8, ZNF594, PDE4A, CAMK2A, CYB5R4, HAT1, DTNA, MIER3, CUL4B, FZD6, CLIP3, CD34, ADAP2, LHX6, SCG2, DNAJC21, TPM3, CD86, TRAPPC6B, TMED10, CDK18, MED13, ZNF507, INHBA, CSDE1, ZNF317, PCSK1, PIGO, NFE2L1, RRAGC, TMX3, DCBLD2, RAB11FIP4, ABHD2, TRDMT1, ATPAF1, MED1, BCORL1, RS1, BTAF1, TSEN34, NEDD4L, CYSLTR2, FMR1, STK38L, CXADR, UNC5C, MAP3K7, CLDN10, NFYA, ARID1B, ADGRA2, GTF2IRD2, MXI1, CTBP2, TSPYL6, CSNK1E, IL23R, ABCG2, ID4, ATP11A, FAM13B, NPR3, SRPK1, ZCCHC14, YAP1, SLC1A2, PNPLA4, CAPRIN1, ICA1, EXOC5, SEPTIN8, PPP3CB, TFDP1, ZNF644, NUP160, DGKI, CLCF1, COP1, LGALS8, COL4A4, ZNF516, LCORL, SLC30A6, FCHO2, SLC16A7, RIMS2, OAS2, RNF111, KCNS2, CX3CR1, SMURF2, COX16, BTBD3, GNRHR, NEK10, GLS, HCN1, MYO5A, RIMBP2, ELAVL2, FOXO3, SPTLC2, AP1S3, ERCC6L2, USH2A, ZNF154, SLAIN2, HECTD2, CCNG2, FGD6, NCOA5, PLCXD3, ACTR3, MAP1B, TMEM115, HDX, ZNF12, SP5, LONRF2, ZNF510, G3BP1, ZDHHC17, ARID4A, KCNH8, SLC12A2, TMEM64, SV2B, IKZF2, SEMA3D, CCNF, RNF19A, SNX30, OTUD7B, PMPCB, NBN, CLCN3, PLXNA4, ME1, LMTK2, STK26, PRP4K, SLC44A1, HECW2, CIT, NFAT5, RICTOR, NME1, NEDD4, AKAP6, AFF3, ARL6IP1, CLDN8, SH2D1A, ELP3, ZNF345, NLGN1, NUDT4, SLC12A5, KIDINS220, BRWD1, SLC37A3, STX5, DENND2B, NR5A2, LIN7C, GAB3, RFX3, BCAS2, NUDT21, ARID4B, RFX7, IL16, DYRK1A, RBFOX2, ZNF302, THSD4, CYTH4, DCLK3, PTPN12, KLHL3, CELSR3, TMTC1, H3-3B, CDK14, E2F6, FGF13, SLC8A3, KLF3, GRIN2A, GRHL2, POGZ, VPS37B, TMEM181, RASL11B, MDGA2, UBE2N, LSM11, KDM5B, PRPH2, SEMA3E, CCNC, ATP1A2, JADE1, CREBL2, LCA5, SATB2, UBASH3B, PRKCE, CNTNAP2, CRKL, SH3TC2, LIN28B, DNAJC19, ZNF181, JADE3, WNT5B, DACT1, GOLGB1, ZNF2, SOCS4, PDP1, FLRT2, CPSF2, TMOD1, DPP8, SOCS3, CEP192, TNRC6B, REEP5, ZC3HAV1, MMP3, E2F7, STRIP2, DPH2, TCF4, CACUL1, CTDSP2, NFATC1, SRSF1, NDUFS1, UNC13B, KAT6B, SLC7A2, MTMR9, KHNYN, NUDT11, MLH3, PAX9, ARHGAP44, PELI2, RBSN, MACF1, DKK2, NKX2-3, CASP10, MKLN1, RNF41, MYO1B, DPYSL2, MEIS1, PDE3A, KCNA1, KCNB1, PPP2R5D, RASSF3, LDLRAD4, SNX29, SP4, MARK1, MYOT, MIB1, MACROD2, PELO, RASSF6, SEMA3A, LRP10, IRX5, CD247, DCUN1D4, POLD3, DYNC1I1, DICER1, CYYR1, FMOD, TRHDE, BCKDHB, ZNF230, ADPGK, ATXN7L3, TACC1, SIAH1, ALG9, VCPIP1, LIFR, SIKE1, SLC25A53, ANKLE2, MTRR, SERPINE1, MEGF11, MID1, SYPL1, TINF2, LDB2, SPAST, STAU1, HIF3A, MLF2, SLC12A8, VAMP4, ITGAV, FTO, ZNF471, ZZZ3, ARHGAP31, RAB6B, ACADSB, G3BP2, RCOR3, TNKS, CTH, NCOA6, RASAL2, SOX4, SMOC1, USP8, FBXW8, PHF12, AQP11, SMAD5, GTF2IRD2B, SUV39H1, EIF4E, RNF125, SMPD3, SEPTIN7, OSMR, VTI1A, NRP2, DERL1, MORC3, CD84, BICDL1, CLCN5, PTEN, MARF1, LRRK1, ZBTB4, CERS3, PIK3R1, CDC23

Column: supp_btv023_supplementary_table_3.xls-Intersection_Targets-Presneau
Caption: Supplementary Data
Genes (1369): OTUD3, LYPLA1, FIGN, ELOVL4, ZBTB34, NRSN1, SPRY4, SLC35F6, RALA, FRAT2, CBX4, ABL1, HSPA14, ANKRD49, SFXN3, FNDC5, SLC16A1, CLK2, ZNF512B, NEDD9, BAK1, DIO2, ATP7A, MAP6, ROBO1, GLI2, CPEB3, PTPN21, KIF5A, RNF19A, USP37, BACH2, SEMA4B, NCOA4, ATP13A3, CX3CR1, NUP98, MAP4K4, SLC71A2, OSBPL3, EXOC7, CHL1, SLC30A3, DVL3, EPB41L1, DCLK3, SH3GL1, TMEM127, ADAMTS17, ZNF438, GAB1, ZHX1, VCL, ATN1, NSD2, TLCD3B, SMARCE1, SPARC, PACS2, RFX7, HNRNPF, TDP2, TAX1BP1, MGAT4A, RWDD2B, KCTD10, AK4, TRIM25, BET1L, OTUB2, KDM5C, KLF12, PIKFYVE, RNF152, EVL, RAB14, E2F7, TRAFD1, SIDT2, RAP1GDS1, HMGN3, STRN3, SYNPO, IL12B, NFATC4, CACNA1A, SUFU, KCNRG, NKIRAS2, FMO1, BTBD7, CPM, TPX2, RRAS2, BRMS1, CAPN7, EIF4H, ISG20L2, ELL2, SMARCA2, MCC, HDAC4, DNMT3B, EPHA3, ALKBH6, DNAJB11, BLMH, HCN1, COL4A2, NEBL, PDK4, RBAK, IBA57, FZD10, SLC35B4, HTATIP2, ATP2B4, PRPF40A, NAV1, ZKSCAN7, SLC1A2, B3GNT5, CCN4, DCLK2, RBSN, STX3, SERPINB13, SLC22A7, RFXAP, KDM4B, SPRY1, TIMM13, CRTC3, CCDC88C, XIRP2, FOXN3, ONECUT2, DAB2IP, SEMA5B, KCTD3, ARPC5, PRKAB2, PLEKHH2, ADAMTS14, ADCY7, ADAM19, NECTIN1, SPTBN4, NAA40, KMT5B, TANC1, IFI30, PLEKHF2, MMP24, CCND1, FOXJ2, STK38L, COLGALT2, UBE3C, HSPA12B, AMMECR1, MTMR10, VPS37C, CDKL2, SEC14L4, TIAL1, KATNAL1, FSCN1, GNG12, FBXO40, BACE1, DIP2C, RAB15, AGPS, CENPB, AGFG2, HBEGF, SCIMP, IL17RD, ZNF212, ADAMTS6, PCGF3, NUB1, ZNF496, PRKCB, NSD3, PXDN, KLHL42, URM1, CLDN12, MYRF, DPYSL5, CBX1, RAB5A, NPHP4, PGM2L1, CCDC88A, PLXND1, PTDSS1, ARL4C, CTDSPL, TRIB3, ING3, CTPS1, NEGR1, SLC16A2, PPP1R9A, C2CD2L, JAZF1, NOTCH2, SYT7, NDRG4, FOXO3, NEDD4, ATP11B, JOSD1, MMP2, YWHAG, PEX11G, TET1, PTP4A1, UBL4A, PPP2R2C, RP9, FOXP1, MGA, PDGFRB, ANK1, SEPTIN8, PTBP3, SCYL2, SPAST, GTPBP1, RTL10, GPR85, TGFB3, PRELP, ADAMTS7, SLC24A4, TRIOBP, CACNG4, CAMK2G, RYBP, BCL2L2, OGA, FABP3, RNF13, PSMF1, UPK1B, CRX, AP1S1, ANK3, LSM14B, CD79B, COL4A4, PRDM13, GMFB, TFEB, TTLL7, P2RY1, RBBP9, CASP3, CDC42, METAP2, HOXC13, PTPRD, DLG1, FOS, MARF1, NAV2, TPM1, LUZP1, TDG, FKBP1A, BTG1, IGF2BP1, DICER1, RNF141, TEAD1, YRDC, VANGL1, CREB5, TNFSF9, DCAF7, TACC1, N4BP1, CDK16, CDC7, SLC35E1, DLD, RAB30, MMAA, NAPA, BMP1, SMG7, SLC25A53, SNRK, MGAT5B, ZNF641, BPTF, KCNA5, XDH, PI15, ADPRH, ZFHX3, POLDIP3, CAVIN1, SEPHS1, MFAP2, WIPF2, KDM5B, ADAM12, ST7L, MOB1B, DRD1, MCL1, ZNF524, ATP2B2, UBN1, CPS1, RNASEH2C, TPCN2, HTR7, STX6, TUBB2B, STX17, DCLRE1A, NCMAP, OPA1, TSPAN4, ARRDC4, GCSH, CDON, ETV4, AACS, ITGA6, COL1A1, PGAP2, SLC7A6, SSH2, CORIN, ANKRD13C, ZBTB47, GABRG2, PCDH15, EDEM3, CBFB, ADIPOR2, MAP2, ARPP19, UCK1, KDM6B, NPM3, DMRT2, RERE, PDS5B, SPTBN1, HS3ST3B1, ELF2, CORO6, FOXN4, PPARGC1A, CFL2, BIRC6, ATP5MC1, PALLD, TFAP2C, SVIL, CREM, TESMIN, FEM1B, NUDT11, KREMEN2, NNAT, CALM3, COL4A5, NFIA, CNTN2, LAMA2, RAB40C, MYO16, MTCL2, PALM2AKAP2, CHSY1, HOMER1, ABCC1, HMGCLL1, PDGFD, HNRNPH1, DIP2B, AFF4, STARD8, SCN3B, AMOT, LPP, GAS7, CD80, KIF3A, USP6NL, LPL, DAB1, SNIP1, PPIP5K2, PDHX, MPST, SESN1, AKAP13, UBE2L6, FREM2, CALU, AGK, FSTL1, CHRFAM7A, DSTYK, SUN1, INSR, TRIM9, SLC4A7, ZBTB5, PTEN, SEPTIN3, EML4, LNPEP, STAT3, STIM1, COL2A1, OXNAD1, SYT9, ST3GAL4, IKBKG, CEP68, ASAP2, ARC, TCF4, NR3C1, ISL1, MIER3, MTMR9, EDNRB, IL20RB, ITGA11, PDRG1, SNX24, TAB1, DOLPP1, LAMTOR1, PEX5, SFPQ, AFF1, RANBP17, EPHA10, OLFM3, KLHDC3, COL22A1, RBM15B, ACVR2A, AP3M1, CA2, FAHD1, CAPN5, MAPRE1, GCC1, PDGFRA, VTA1, F11R, CCNT2, KPNA4, ZMIZ1, DAPK1, CD28, MORF4L2, EDC3, RCOR1, COL5A2, SCAMP5, AMER1, KIF3B, LYSMD1, LOXL2, PRKCI, DTX4, GABRB2, DAAM2, LEP, BCL7A, HNRNPUL1, TSC22D3, SPRTN, BIRC2, EMP1, ZER1, ISLR2, ARL5B, AMD1, NR5A1, MAU2, SLC15A2, WASF2, ACACA, ANGPT2, LAMC1, LRRC23, HMGCR, PLAG1, MAFB, SMARCC1, LOXL4, INSIG1, CBX6, ZC4H2, ASAP1, GEMIN2, EIF2S2, ULK1, MYCN, TBC1D10B, SLC25A24, ADCY9, ITGAD, ITGB3, IL6R, GNA13, BRWD3, CTSO, HNF4A, ULBP2, CLCN5, MEGF6, ABAT, TAF11, RAB8B, DMRTB1, CAPRIN1, CTDSP2, KCTD5, FRMD4B, COL6A3, SETDB1, NLGN3, MORF4L1, CNKSR3, SLC25A45, NUP160, BBC3, SEMA3D, COL6A6, AKAP10, AKT2, VIPAS39, DSP, KCNJ12, CAV2, SLC39A9, CSRNP2, USP43, XRN1, IPO9, ABCG4, CMYA5, KPNB1, CPT2, COP1, RND3, LPIN1, AMPD3, CNOT12, VSX2, SEC23A, PRMT6, EPHB3, PCDH17, CCND2, CACUL1, RAPGEFL1, AKT3, XYLT1, DCAF12L1, SLK, CDK15, DLG5, PDGFB, NDST1, TMPRSS13, TGM4, ABI1, ZBTB10, TMEM250, XPO4, HLF, SH3TC2, SLC16A7, FAM3C, CNNM3, NRF1, C9orf72, MAF, KIF26B, LGALS8, USP31, TRAF5, AP1G1, RABEP1, SERAC1, ERAP1, MAP1B, MXD4, OTX1, MSTN, ALS2, IREB2, BCCIP, DGKH, COL1A2, SLC36A1, LAMP2, SCML1, RIC8A, SPTLC2, CUX2, PIK3R5, C1RL, THSD4, CALCR, LEMD2, MIDEAS, CELF2, PAQR8, RND1, CCNL2, CERS1, USP42, MFAP3, MAPRE2, RUNX1T1, RASSF4, PGPEP1, SLC7A8, TAL1, AK1, SNAP91, CDC42BPA, ZNF639, LEPROT, AK2, ZNF697, CANX, MLLT11, CYB561D1, SIDT1, HNF4G, BDKRB2, CTNNBIP1, CD99L2, VCPKMT, SLC25A22, AKNA, CNOT6, PDIK1L, U2SURP, ADSL, CLDN2, SMPD3, NKD2, PER3, EFEMP1, NANOS1, ARL13B, CCNE1, TENM4, LARP4B, ZFX, CSPG4, NCOR2, ARHGAP35, RIT1, SLC6A17, ZDHHC15, RIOK3, SYNGAP1, MEST, G6PC1, PITPNM2, GRM2, CBFA2T3, CDK6, ID3, FEM1A, NDE1, MAP2K4, FZD4, ARHGEF10, KLHL9, PRKCE, ARSJ, CREG1, RAB12, TMED9, ARF3, DSG3, AQP4, CLDN1, ZFP36, OAS3, XPO6, ARL4A, BRINP1, SH3PXD2A, ADAMTS9, CABLES2, COL6A1, ATP2B1, CNOT8, KLF4, LIN28A, SPEN, MXD1, MARK3, LPGAT1, CSGALNACT1, TRIM67, ATXN1, SIRT1, P3H1, SP1, ADAMTS10, TMTC3, LIF, TICRR, FGA, AP4E1, MBD5, PREX1, PLP1, COL19A1, DPYSL2, RAPH1, INPPL1, ATRN, SLC6A6, GOPC, CNR1, SDK1, TMEM132A, SHROOM2, TBC1D4, DOK4, GNS, MAT2A, RBMS2, KCNC2, LUC7L3, NMNAT1, OTULIN, MMP16, PAQR3, COL21A1, ARIH2, EIF4E2, MIB1, FBN1, RCOR3, PDXK, COL7A1, GRPEL2, VPS25, OSBPL6, FAM13B, SLC6A14, KLF11, HEPACAM, ATAD1, PIK3R3, ARHGEF4, LMX1A, SEPTIN5, DEDD, DPF1, CYCS, LARP4, ZNF398, NFAT5, ATP1B1, ASIC1, PEG10, LOX, IL2RA, RORC, MYO18A, FAT3, TXK, COL4A6, GRIN3A, CAMSAP2, CMPK1, MACROH2A2, ZMYM3, SOX12, TRPV4, SERBP1, COL11A1, ERBIN, CRKL, GCNT2, HIF3A, SPOCK3, OTUD4, SEC61A1, CTNND1, CAMK1D, DLGAP2, CACNA1E, CSGALNACT2, AMFR, CAPN6, SGCB, DDX3X, NAP1L3, GSTA4, CCSER2, TPK1, PRMT1, LASP1, KSR2, DNMT3A, DHTKD1, AGPAT4, FGD2, CHFR, CHD5, POPDC1, ABL2, ZNF282, SEC31B, PHETA2, SLC25A13, ADAMTS18, ANKRD33, TRAF4, RAP1GAP2, POLE3, PTX3, RPL22, ITGB1, HBP1, HMGCS1, LTBR, PPP2R5C, HS2ST1, GLIS3, TRIM63, PRKG1, ARHGAP20, CORO1C, RNF144B, MEX3B, TAF5, PTGFRN, ARRDC3, SCML2, ARSB, RNF43, NTNG2, FNDC3B, TP53INP2, XKR8, ZFAT, WDR33, DPYSL3, KMT5A, ZNF148, SPDL1, PKNOX2, WDFY1, RHOBTB1, SYT14, DELE1, AGO1, GGCT, ABCE1, SLC4A8, PRSS35, KCTD20, SSR2, APPBP2, NLRX1, GPATCH2, COL4A3, COL16A1, TRA2B, SBF2, MGAT4B, MYBL2, SENP1, FAM107A, EIF3J, ATG14, SNX22, RPS6KA1, INO80, PPARD, ERP44, SPSB4, PLXDC1, ANK2, APLN, GOSR1, PPP1R13B, COL5A3, XPNPEP1, ELN, DLG2, PDPN, MACROD2, SLC44A2, SIKE1, CHTF8, PLXNA1, HRH1, MMP17, FAAP100, RNF138, SIPA1L2, TIGD5, KCNJ11, SLC16A14, RHBDD1, RDX, PATZ1, PTHLH, GLIS2, RAB6B, SLC39A10, KLHL8, FBXW7, KY, SCAP, HEY2, IRF2BP2, JARID2, ARVCF, SRGAP2, PLA2G15, XK, PPP1R3D, CASZ1, IFNG, ADAMTS5, LAMTOR3, PPIC, PDGFC, BAIAP2, CLCN4, MSL3, ID1, MLF1, DCAF12, ADAMTS19, PIK3R1, INA, NKTR, KLHL25, ZNF263, UBTF, IPO8, COL9A1, ATP6AP1, ZBTB46, MAZ, FBXO45, POMT2, SKI, HEYL, PRIMA1, MLH3, ATG13, PHF21A, REV3L, ZFP91, SWAP70, DCTN5, HIP1, PSME4, MEGF10, SUSD6, KDM2A, DISC1, MAP6D1, GLYR1, HOXB6, NDN, GTF3C4, DHX38, PCSK9, ENAH, GRIA3, FZD5, RTKN2, UACA, MLXIP, RBFOX2, HMCN1, TFEC, STK35, HACL1, SLITRK1, ATP10D, ARF5, EPC1, VASH1, ATP6V1A, PIAS4, JMJD6, ZFP36L1, NAPB, H2AX, SERPINB9, BDH1, HDAC7, ZNF532, FMNL3, MED28, YY1, DCUN1D1, FAM3D, ZHX3, MAPKAPK2, COL4A1, MDGA1, SS18L1, KMT5C, MAPK11, KIFC2, CGGBP1, EMSY, GATAD2B, TMPRSS3, PCYT1B, HAS3, ELAVL1, WDR48, ZCCHC14, COL5A1, ESS2, USP29, DCP2, FANCA, MTX3, TXNDC15, TUBB2A, GAB2, PMP22, ZBTB43, GCC2, SLC26A9, TBX21, NCOA3, KCTD1, VPS36, FGF11, ZNF366, RPS6KA3, SRSF11, ZNF592, SLC35B2, SOCS1, TLL1, DIRAS1, HBS1L, ATRNL1, ERLIN2, EHD1, RBM8A, CXCL10, KCNIP2, ERC1, CDC42EP4, SHROOM4, WASF3, SOX5, PEAK1, RNF144A, ATG9A, STRN4, NKRF, AGBL4, DDX21, CCNE2, STEAP3, FERMT2, ELMO2, NFIX, ZNF516, DNM3, PARN, KDELR2, MED12L, TMEM132D, COL3A1, SMS, PRPH2, SCUBE3, OXTR, TTLL6, RNPEPL1, UNKL, CYBRD1, SLC2A3, CPEB4, DDX46, ABCC3, XPO5, MEF2C, SCN4B, CX3CL1, POLR3H, RAB11FIP2, PHETA1, NRBP1, RALGPS1, PSEN1, DUSP2, KPNA1, TNFAIP3, KHNYN, SNX27, PALM, PARG, PPM1D, GNG2, ZKSCAN3, FAM135B, AR, GTF3C5, RCC2, FRS2, ZDHHC5, USH1G, AADACL3, CYFIP1, MED26, CIAO3, ZNRF1, GPT2, RHO, KIF26A, FRMD4A, DNAJC8, EHD2, KIRREL1, DCAF5, C22orf23, OXR1, HDGF, SYPL2, PARM1, ARID2, RAG1, NEUROD4, AFF2, NMNAT2, YBX3, PSD2, COL15A1, NTRK3, USB1, MON2, ATP7B, BRWD1, BCL11B, PDE7B, CECR2, PPP4R3B, GPX7, PRICKLE2, NID1, KCTD14, PRKRA, NCALD, NFIB, LDLRAD4, NUDT16, REPS2, PLXNA4, CNOT6L, TRAPPC10, EFNB3, TRIM37, CAMKK2, SH3PXD2B, CMTM5, FOXO4, CACFD1, ARNT, CHRNA7, DPH2, KLF13, SETD7, RAB27A, DCX, FA2H, GPAM, SLC39A13, KCTD15, BNC2, IL1RAP, FBRS, PAN2, ZRANB1, TET2, NFATC3, CADM2, FOXN2, STC2, PDE7A, STX16, CA3, CXCL12, PTPRK, RNF217, YOD1, KIF24, STRADA, BCL9L, ASTN1, ARPP21, HTT, NEXMIF, CTC1, VAPB, RC3H1, SNX4, RLF, MMP28, MTMR4, PLPPR4, DNAJC5, TEC, PURA, REV1, RNF169, SVEP1, SCMH1, IKZF4, LRP6, DGKD, MXI1, BAHD1, CHMP6, HID1, SET, HECW1, MAPRE3, SLC43A1, TNFRSF1A, SBK1, EXOSC10, ZNF396, DIAPH2, TMX3, MAFG, GRM4, PHLPP2, TP53INP1, OSBP, DRP2, CEP97, MAP2K6, C1QTNF6, WDR81, CBX2, TCEANC2, PPP1R15B, TFAP2E, PPP2CA, TMTC1, MTUS1, BIRC3, PCGF6, EOMES, MRPS18C, CLEC3A, TIAM1, IMPDH1, MYO5A, RAB11FIP4, GPR37, TENM1, DDX56, XYLT2, LARP1, SLC5A8, SPTY2D1, FBLIM1, TXNDC16, BCORL1, EED, PRDM1, FADS1, SPTAN1, BTG2, IGSF1, BMF, PITPNA, SERPINH1, SYNE1, RIC3, MRAS, KCNMA1, ARL10, SREBF1, AGPAT5, SEMA5A, WASF1, PTPN1, DAG1, SNX11, CAPRIN2, STC1, EPS15, STAG2, LSM11, TKT, ARFGEF2, ZKSCAN4, ABHD4, MAT1A, EN1, TRIB2, FRAS1, DYNLT1, SLC43A2, ARHGAP19, CD276, TNRC6B, RARB, GRN, SNAPC5, LRRC32, HIC2, TRPC6, ZBTB40, LGI3, MRTFB, POFUT1, FAM135A, PDE3A, NKX3-2, TMEM181, CYP2U1, PLEKHA1, ZNF507, DCUN1D4, HAPLN3, ACO1, FKBP4, YWHAE, CAND1, ICOS, UBE2K, LDLRAP1, NEK10, ALDH5A1, SERP1, TRAK2, ARHGEF19, SCHIP1, EPHB2, RREB1, TRAM2
